Gene lists read by software from the paper's tables and supplementary files (Rummagene). Names were converted to human gene symbols, whatever the organism studied; row order is not kept.

Genes (65): ADM AGRP CCL2 CCL20 CCL3 CCL4 CD40 CD40LG CHI3L1 CSF1 CSTB CTSD CTSL CX3CL1 CXCL1 CXCL16 CXCL6 EGF ESM1 FABP4 FAS GAL GDF15 HAVCR1 HGF IL16 IL18 IL1RN IL27 IL6 IL6R ITGB1BP2 KITLG KLK11 KLK6 LEP MB MMP10 MMP12 MMP3 MMP7 MPO PAPPA PECAM1 PLAUR PTX3 REN RETN RNASE3 S100A12 SELE SELPLG SIRT2 SPON1 TEK TF TNFRSF10B TNFRSF11B TNFRSF1A TNFRSF1B TNFSF10 TNFSF11 TNFSF14 VEGFD XPNPEP2
Column: 12884_2024_6950_MOESM1_ESM.xlsx-Supplementary_Table_2-Supplementary_Table_2_The_characterization_of_cardiovascular_protein

Genes (377): ABCA1 ABCA6 ABCA8 ABO ACKR1 ACKR2 ACOXL ACTA2 ACYP1 ADAM17 ADAM2 ADAMTSL3 ADM AGBL1 AGPAT3 AHCYL1 AKAP6 ALB ANKS3 ANO5 APOH ARHGEF3 ARID1A ARL15 ARRB2 ASGR1 ATG14 ATXN2 B4GALNT3 BAG3 BANK1 BCAS1 BCAS3 BCL11A BCL11B BIRC3 BRINP3 C3 C3orf22 C6orf15 C9orf72 CARD18 CASP8 CCDC13 CCDC71L CCL2 CCL20 CCL4 CCNE2 CCR1 CCR2 CCR3 CCRL2 CD36 CD40 CDH23 CDK6 CELF1 CELSR2 CENPT CETP CFH CHI3L1 CHST12 CKAP2L CLDN7 CLEC1A CNTN2 COLEC10 COPZ1 CPN1 CPN2 CPOX CRB2 CRTC1 CSF1 CSTB CTSD CTSL CX3CL1 CX3CR1 CXCL1 CXCL6 CXCL8 CYP2A7 D2HGDH DACH1 DCC DCHS2 DCPS DCUN1D5 DIP2B DKK1 DLGAP5 DMRTA1 DPP6 DSP DUSP6 DYNC2H1 EBI3 EFCAB13 EGF ELF3 EPS15L1 ERGIC2 ERGIC3 ESM1 EVI5 EXD3 F12 F2R F3 F7 FABP4 FAM13A FAS FGF21 FGF23 FLT1 FOLH1 FOXA2 FSD2 FST FTO FUT2 FUT3 GADD45G GAL3ST2 GCH1 GCKR GCNT1 GFOD2 GGNBP2 GIMAP7 GMDS GNPTAB GP6 GRK7 GRM1 GSDMC GTF3C5 GZMK HAVCR1 HGF HGFAC HLA-B HLA-C HLA-DQA1 HLA-DQB1 HLA-DRA HLA-DRB5 HNF1A HNF4A HOXB7 HS3ST5 HSH2D HSPB1 IFIH1 IFITM10 IL16 IL18 IL18R1 IL1R1 IL33R IL36B IL38 IL6R IQGAP2 IRF2BP2 IRGC ITIH2 JCAD JMJD1C KATNAL2 KCNN3 KCNV2 KIRREL3 KISS1 KL KLK11 KLK12 KLK6 KLK7 KLKB1 KNG1 KRTAP5-3 KRTAP5-6 LCAT LEKR1 LEP LILRB2 LILRB5 LIPC LRRC25 LRRC36 LRRK2 LST1 LTBP1 LY75-CD302 LYPD5 LZTFL1 MADD MAF MAFB MAFF MAML2 MAMSTR MAN2B1 MAPDA MAPK1IP1L MAU2 MBL2 MCC MCEMP1 MED24 MEF2D MEI4 MEP1B MGAT5 MLLT3 MMP1 MMP10 MMP12 MMP13 MMP16 MMP20 MMP27 MMP3 MMP7 MMP8 MPO MRM1 MSLN MTX1 MTX2 MUC16 MYRF NAPRT NBEAL1 NEK4 NEU4 NFE2L3 NLRC4 NLRP12 NPDC1 NPHS1 NPHS2 NPPB NR1D2 NRG2 NTRK1 NUCB2 NUFIP2 NUP133 NUP210L OR5V1 ORM1 P2RY2 PAPPA PBX2 PCSK6 PDILT PF4V1 PGPEP1 PIK3R2 PIP5K1B PKIB PLAGL1 PLAUR PLCG2 PLTP PLXDC2 PON1 PPARG PRG2 PRIM1 PSMD3 R3HDM2 RAB32 RAD17 RETN RGS14 RHOBTB2 RNASE3 RORA RPN1 RPS3 RPUSD1 RRBP1 S100A8 S100A9 SAMD12 SAMM50 SCN7A SELE SELPLG SERPINA1 SERPINA3 SERPINE2 SETD2 SF3B5 SH2B3 SIRT2 SLC15A3 SLC2A6 SLC30A10 SLC35D2 SLC39A8 SLC40A1 SLC43A3 SLC44A3 SLC9A2 SPATA31D1 SPON1 SRRM3 ST3GAL4 ST3GAL6 ST6GALNAC4 STAB2 STARD5 STK32A STX2 SUFU SURF6 SYN2 TAF3 TANGO6 TBC1D3B TBC1D3G TBX3 TEK THADA THBD TLR1 TLR10 TM4SF5 TMEM120B TMEM125 TMEM52B TNFAIP2 TNFRSF10A TNFRSF10B TNFRSF10C TNFRSF11B TNFRSF1A TNFRSF1B TNFSF10 TNFSF11 TNFSF14 TNNT3 TNXB TOX2 TP53BP1 TRAM2 TRIB1 TRIM26 TRIM38 TRIM48 TSPAN14 UCK1 UNC5CL UROC1 VAV3 VEPH1 VTN XAB2 ZBTB38 ZDHHC18 ZFP36L2 ZFPM1 ZFPM2 ZMIZ1 ZNF184 ZNF543 ZNF787 ZNF799 ZPR1
Column: 12884_2024_6950_MOESM1_ESM.xlsx-Supplementary_Table_2-Unnamed_25

Genes (75): ADM AGER AGRP CASP8 CCL2 CCL20 CCL3 CCL4 CD40 CHI3L1 CSF1 CSTB CTSD CTSL CX3CL1 CXCL1 CXCL16 CXCL6 CXCL8 DKK1 EBI3 EGF ESM1 F2R F3 FABP4 FAS FGF23 FST GDF15 HAVCR1 HBEGF HGF HSPB1 IL16 IL18 IL1RN IL33R IL6R KITLG KLK11 KLK6 LEP LGALS3 MMP1 MMP10 MMP12 MMP3 MMP7 MPO MUC16 NPPB OLR1 PAPPA PGF PLAUR PTX3 REN RETN RNASE3 S100A12 SELE SELPLG SIRT2 SPON1 TEK THBD TNFRSF10B TNFRSF11B TNFRSF1A TNFRSF1B TNFSF10 TNFSF11 TNFSF14 VEGFA
Column: 12884_2024_6950_MOESM1_ESM.xlsx-Supplementary_Table_2-Unnamed_26

Genes (322): ABCA1 ABCA6 ABCA8 ABO ACKR1 ACKR2 ACOXL ADAM17 ADAM2 ADAMTS13 ADAMTSL3 ADM AGER AGRP AIF1 AKAP6 ANKRD13B ANKRD30BL ANO5 APOA5 APOH ARHGEF11 ARHGEF3 ARID1A ASGR1 ATP1B3 B4GALNT3 BAG3 BANK1 BCAS3 BCL11A BCL11B BRINP3 CASP1 CASP8 CCL2 CCL20 CCL3 CCL4 CCR2 CCR5 CD36 CD40 CDH23 CDK6 CEACAM5 CELF1 CETP CFH CHI3L1 CHST12 CHST13 CPN1 CPN2 CSF1 CSTB CTSD CTSL CX3CL1 CX3CR1 CXCL1 CXCL16 CXCL6 CXCL8 CXCR6 CYP20A1 CYP24A1 DACH1 DAXX DCC DCHS2 DENND1A DHX30 DICER1 DIP2B DKK1 DMRTA1 DPP6 DSP EDEM2 EFCAB13 EGF ELF3 ELP5 ERGIC2 ESM1 ETHE1 EVI5 F11 F2R F3 F7 FABP4 FAM13A FAS FBXW9 FEN1 FGF21 FGF23 FLT1 FOLH1 FSD2 FST FTO FUT1 FUT2 FUT3 FUT5 FUT7 GADD45G GAL3ST2 GAREM1 GATA2 GCKR GCNT1 GDF15 GDNF GIMAP4 GMDS GNPTAB GPN2 GRM1 GSDMA GSDMC GSDMD HAVCR1 HBEGF HDAC2 HDHD2 HGF HGFAC HLA-C HLA-DQA1 HLA-DQA2 HLA-DRA HNF1A HNF4A HOXB7 HOXD1 HSD17B3 HSF2 HSH2D HSPA1L HSPB1 IFI27 IFI30 IFIH1 IL16 IL18 IL1A IL1RN IL27 IL33R IL6R INHBE IRF2BP2 ITIH2 ITIH4 JCAD JMJD1C KIF21A KITLG KL KLF2 KLHL25 KLK11 KLK6 KLKB1 KNG1 LCAT LEKR1 LEP LGALS3 LILRA2 LILRB3 LILRB4 LILRB5 LIPC LSP1 LTBP1 LY6G6F LY75 MAF MAFB MAFF MAML2 MCC MEF2D MEI4 MGAT5 MLLT3 MMP1 MMP10 MMP12 MMP16 MMP19 MMP3 MMP7 MMP9 MPIG6B MPO MSLN MUC16 MUC22 NFATC3 NFE2L3 NKIRAS1 NLRC4 NLRP12 NLRP5 NMT2 NPHS1 NPHS2 NPPB NR1H3 NUCB2 NUP133 OCLN OLR1 OR14J1 P2RY2 PAPPA PCSK6 PEG3 PGF PIK3CG PIP5K1B PLAGL1 PLAU PLAUR PLCG2 PLTP PLXDC2 PNPLA3 POMT1 PON1 PPARG PRG2 PRKCG PRKCSH PTX3 RASGRP1 RDH13 REN RETN RHOF RNASE3 RORA RPN1 RPS3 RRBP1 S100A12 SCN7A SELE SELPLG SERPINA3 SERPINE2 SFTPD SH2B3 SIRT2 SLC17A2 SLC30A10 SLC34A1 SLC35D2 SLC39A8 SLC40A1 SORT1 SPATA31D1 SPON1 ST3GAL4 ST3GAL6 ST6GALNAC4 STAB2 STK32A STX2 SUFU SUGP1 TBX3 TEK TESPA1 TFAP4 THADA THBD THBS3 THOC3 TIMP4 TLR10 TLR6 TMEM109 TMEM125 TNF TNFAIP1 TNFAIP2 TNFRSF10A TNFRSF10B TNFRSF11B TNFRSF1A TNFRSF1B TNFSF10 TNFSF11 TNFSF14 TNFSF8 TNXB TOX2 TP53BP1 TP53INP1 TRAF2 TRAM2 TRIB1 TRIM15 TRIM48 TUBGCP4 UMOD UNC5CL VAV3 VEGFA VLDLR ZBTB38 ZFPM1 ZFPM2 ZMIZ1 ZNF184
Column: 12884_2024_6950_MOESM1_ESM.xlsx-Supplementary_Table_2-Unnamed_28

Paper: PMC11566496
